Paper: PMC9823215
Gene lists read by software from the paper's tables and supplementary files (Rummagene). Names were converted to human gene symbols, whatever the organism studied; row order is not kept.

Column: mmc4.xlsx-Sheet1-List_of_genes_commonly_upregulated_by_wild_type_and_zinc_finger_mutant_of_LIN28A
Caption: Supporting Table S2
Genes (382): ODR4 ERCC4 PSMD12 FAM168B ZNF644 MZT1 UGCG TFAM ACBD3 KLHL11 CHIC1 TRIM44 YAP1 SKIL TBL1X MAT2B GPBP1L1 OBI1 SLC20A1 OSGIN2 ITSN2 RPRD2 BIRC5 TRIM59 OGA ZNF280B GNA13 CILK1 DCTD BTBD7 JKAMP WDR82 G3BP1 PLEKHA3 SIX4 ZNF569 CSTF1 SLC35B4 AKIRIN1 RC3H2 FNDC3A FNBP1L GAB1 ENPP4 DICER1 CERS2 MTMR6 NUFIP2 MRPL1 ZNF451 FNTA ANGEL2 RIPK1 YES1 MACIR KLHL8 VTA1 RRAGC CDC27 TMED5 MFAP3 KIF2A RPRD1A MBNL1 MKRN1 RC3H1 FAM217B ZIC5 JPT2 GPX8 ZNF217 RBM7 HIPK1 ADIPOR2 ARL5A NUP50 ZBTB24 MEF2A SAR1A ZBTB41 ORC4 HIF1A SS18 RRM2 WDR45B RAP1B SETD7 TMEM184C IREB2 ZNF281 TNRC6A LCOR ZMYND11 NCOA2 TRMT5 BARD1 LRRC58 AASDHPPT ENTPD7 KBTBD8 RFX7 PCGF5 TRIM23 ERI2 WDR48 EPAS1 CCNT1 PIK3C2A SP3 LEPROTL1 FAM53C EIF5 MAK16 LIN7C KPNA4 ZKSCAN8 MARCHF7 SERINC3 ELL2 SYPL1 MBTPS2 CCDC6 RAB18 CACUL1 EAF1 TYW3 TOR1AIP2 PRTG CCND1 SEC62 ERGIC2 SAMTOR TNFRSF10D MED13 ZBTB33 KRR1 TAB2 TRAK2 EIF1AX ING3 PTBP3 RNF38 SELENOT PPP2R5E MED21 TIMCC MET ZCCHC10 PAFAH1B2 AIDA ABI1 HDGFL3 ZYG11B NIPBL VPS36 CCDC117 NCBP2 ASNSD1 BMI1 NIP7 CDK12 GDE1 APMAP RAP2A FBXL3 KBTBD11 WAPL ETV3 ATMIN FAR1 NAA50 BROX ZNF507 NR1D2 MTMR4 UHMK1 GNG12 SGCB TSN PEX13 RIOK2 RBM27 RND3 LSM14A ZNF518B ZNF33A CREBL2 ZNF322 NUS1 MTMR2 APC SHISA2 JCAD STK17B PLEKHB2 RTKN2 LYSMD3 EIF4G2 DERL1 USP38 PLPP3 BRD2 NCOA4 BACH1 AMMECR1 ZZZ3 TENT4B CDCA2 TOB1 TMX1 REEP3 CKAP2 CPEB4 VCPIP1 ZNF37A ZNF783 NLN FBXO28 CFAP97 UBXN2B STARD3NL MOSPD1 CDC50A GTF2E1 MDM2 ZFP91 TAB3 ANKRD28 FAM91A1 ZC3HAV1 AMOT MAP3K2 ALG11 FRS2 LATS1 RAB6A RMI1 FRRS1 RFK UFM1 DEPDC1 ZNF148 COIL ATAD1 PERP DCTN4 UBE3A AHR SOD2 ZNF260 ZNF189 TMF1 PTP4A1 TMEM167A TBX18 SMG7 GLUL DR1 TMEM64 THAP5 RNF11 RMND5A DDX6 DLC1 ARPP19 CD164 COA7 CLOCK ZFR BBX CKS2 UBL3 ANKRD52 ZNF503 CEP97 RNF138 ZBTB2 SESN3 CARNMT1 ZNF614 NECAP1 PNRC2 REST LCLAT1 THUMPD1 ASF1A ATF2 PRDM2 ZFP36L2 TXNRD1 SNX18 KLHL15 FEM1B VEZF1 YOD1 FOXC1 ZBTB21 DCUN1D1 FYTTD1 AGO2 SPOPL CASP2 ZNF24 FAM117B KPNA3 POLR1F ILRUN MAPK1 DAZAP2 PPT1 DNAJB6 CRISPLD1 PRR14L LRIF1 SERINC1 ZC3H12C USP12 G3BP2 NOMO3 EMC3 CNOT6 ZNF776 IFRD1 MED1 ZNF92 APPL1 QSER1 OTUD4 CCNJ FBXO30 YKT6 MAPK8 GTF2H1 ZNF721 FUBP3 MAT2A GNAQ ARL5B CBLL1 HIPK3 ISCA1 SUV39H2 NRAS FAM3C CCNA2 LARP4 NFYA SPTY2D1 GTF2A1 ARF6 MIER1 GRPEL2 MIGA1 ZBTB6 TWF1 TRUB1 CAMSAP2 HMOX1 ATP1B1 USP46 USP1 GOLGA7 RLIM HACD2 YTHDF3 NBN ZNF724 WNT5A CUL3 PPP2R5A MMGT1 ZNF518A OSBPL11 KCTD9 KRAS DESI2 UCHL5 SC5D AP5M1 RNF6 KCTD12 YWHAG

Column: mmc3.xlsx-Sheet1-The_results_of_RNA-binding_protein_screening_for_the_identification_of_regulators_of_HIF1α
Caption: Supporting Table S1
Genes (1107): NOL6 RNASE6 RBM12 MRPL1 RPL5 WIZ ZNF672 ZNF438 ZNF318 ZNF575 CPSF7 ZNF664 SNRPC KHDRBS2 ZNF180 PATL1 RNF220 TRIM44 RNF145 EIF4A2 DDX31 ZIK1 RPL29 IFIH1 ZNF454 ZNF66 IFIT1 LARP6 DDX51 ZBTB10 ZNF540 ZNF793 RNF8 ZBTB8B ZNF266 XPO5 ZNF212 ZNF567 MAGOHB ZNF132 RPL26 ZNF19 MRPL16 DHX33 RPS13 RPS2 PUM1 EIF4E3 RPL15 DHX30 TRIM42 ALKBH8 SRSF2 THG1L PUSL1 SF3B6 SRSF1 ZNF627 YTHDC2 ZNF557 RNF40 MPHOSPH6 ZC3H14 RNF6 NPM1 RRP9 ZNF530 KRABD5 EZH2 RBM14 SNRNP70 ZMAT3 HEXIM2 RARS2 ZNF750 ADAR ZBTB4 ZKSCAN7 ZNF700 KHDRBS1 RBM4 ZNF546 ZNF574 ZNF221 DDX28 BCL11A ZNF667 ZNF644 CWC22 RPS5 ANKRD17 ZNF383 TRIM38 ZNF300 ZNF704 RNF183 IREB2 ZNF599 TRMU ZNF3 ZNF446 TRMT2B RBM41 ZNF680 DCP2 RNF34 RPL13 GRB7 RBM5 RNF25 TDRD3 EIF4E2 RNF123 DHX57 RIGI ZNF709 WT1 ZBBX HNRNPH1 A1CF MAGOH RNF7 ZNF564 BAZ1A ZNF232 MEX3A EIF3L ZDHHC7 SNRPA1 ZNF75A RBFOX2 RNF148 RPL35A RPS6KA3 ZCWPW1 ZBTB33 RBM22 ZNF566 CSDE1 ZNF138 CNBP ZNF670 DDX27 ZDHHC22 ZNF195 ZSCAN20 HELZ2 FUS ZCCHC10 HNRNPR RBM15 SNRPN ZNF773 ZNF585B NABP1 AGO4 RSPRY1 ZNF551 ZSWIM8 ZNF268 DHX40 DIS3 ZNF329 TRIM52 ZNHIT2 ZNF641 RRM1 AIMP1 PRPF31 ZMAT4 SNRPF ZDHHC11 TRIM28 ERAL1 ZFP64 RPLP0 ZMYM6 ZNF433 RNFT1 HNRNPLL RTL4 SNRPE ZNF687 ZNF385D DDX47 ZNF780B ZNF382 SWSAP1 TRIM60 SRSF12 PPRC1 ZNF593 SRSF8 ZNF615 TUT7 ZNF746 RNF157 ZNF620 ZNF350 ZNF763 RBM26 ZNF550 RPL3 MRPL3 DDX19B ZSWIM3 NOP58 RPLP1 RPS6KL1 ZNF280B ZC3H6 ZNF275 ZNF79 HENMT1 RPS6KB1 ZNF597 EXOSC2 SF3B4 TRIM16 TRIM29 SNRPA RPRD2 CBX8 SMNDC1 ZNF639 ZNF335 RBM46 RARS1 RRN3 PTCD1 CPEB3 PNO1 ZNF654 EIF2D NSUN4 RNF122 MORC3 PUM2 ZSCAN4 ZNF185 RPP14 ZNF20 RBM45 ZNF430 DNMT1 TRIM58 ZC3H7B RNLS MRPL32 FARSB PCBP1 RNF186 RBM43 MTPAP ZNF785 CNOT4 ZNF276 ZNF274 RPS24 RNF167 ZNF630 ZMYM2 MSI2 ZNF12 SLTM ZBTB35 RPS20 MRPS7 EIF5 PRPF8 RNF41 EIF3M RNF146 ZNF703 RNFT2 ZNHIT1 ATXN2 TRA2B SRSF7 PTBP3 ZNF169 ZBTB3 ZNF688 ZNF133 DDX23 GATAD2B OBI1 EIF4A1 SRP68 ZNF394 ZC3H18 TRIML1 EXOSC10 ZNF436 ZNF518B ZNF16 RNF111 TRIM11 ZCCHC4 ZSCAN29 ZBTB49 ZNF397 ZNF248 ZRANB2 ZNF513 RBSN ZSCAN31 ZNF419 LSM1 ZNF714 TSHZ1 HNRNPF ZNF581 TRMT112 ZDHHC14 DIS3L2 STAU2 RNASE11 SNRPB2 ZNF569 RPL38 ZNF585A SYNCRIP ZNF28 DHX32 TARBP1 TRIM56 RNF144B ZNF420 ZNF322 ZBTB25 DNAJC17 RRP7A ZNF547 ZBTB38 TNRC6B SCAF4 ZNF182 RPLP2 HNRNPL RPSA ZC2HC1A RBM10 PCBP2 DDX60L SF3B3 AGFG1 ZNF529 PDCD1 RBM23 ZNF699 PUS7 MTHFSD ZFHX4 RNF216 RBM6 TRIM63 ZNF213 CPSF2 TRUB2 ZBTB11 PTCD3 ZNF37A ZNF517 TRIM26 HDLBP NOL7 ADARB2 TRMT6 ZNF605 ZNF101 RNF166 NAF1 ZSCAN2 EDC4 ZNF317 ZNF474 BAZ2B ZBTB2 ZNF782 RPL22 RNF44 MRPL48 TRIML2 RPS11 POLR2G ZDHHC4 ZNF696 MOV10 ZNF302 PAPOLG RNF10 ZNF480 ZNF286A ZBTB22 TDRD9 ZNF587 ZFYVE21 RPS3A RPS6KA2 RNASE4 EIF2S1 EIF3B ZNF691 ZNF442 RNF112 ZNF565 RPS27 ZNF662 ZFC3H1 RPS6 THUMPD2 CELF6 DDX46 DDX24 ZNF205 ZNF202 CNOT7 YBX2 RPL7A DDX19A LARP4 CBLL2 ZNF155 CSTF1 UBR5 PYM1 RBM4B ZNF770 RBM3 RNF19B EXOSC4 RPRD1B RBM44 ZNF665 ZNF7 ZNF385B ARK2C ZSCAN23 STAU1 METTL3 ZNF695 ZMYND11 MRPS6 ZBTB48 ZDHHC20 JMJD6 ZFP36 TTC14 ZDHHC16 CPEB1 ZNF596 RPL18A CSTF2 EXOSC1 ZNF784 RNF135 EIF2AK1 ZFAND3 SF3A1 ZBTB43 RPS15A RNF38 PIWIL1 ZBTB45 EIF3E SRBD1 TDRD6 ZGPAT ZBTB20 SART3 ANKZF1 ZGLP1 IKZF3 RNMT DDX4 WDHD1 ZBP1 RNF130 RRM2B ZNF791 CBX6 CNP ZNF780A PSPC1 ZSCAN16 RPL37 SURF6 HNRNPD ZNF619 RPS12 DHX34 ZDHHC8 ISG20 ZNF497 MCTS1 ZC3H12A ZNF462 ZNF366 ZDHHC5 ZNF343 YTHDF1 ZNF142 LIN28B ZNF713 ZNF423 YTHDF3 NOP9 ZBTB47 ZNF552 EIF3I ZNF267 RPL18 ZNF532 CIZ1 HSP90B1 XRN1 ZNF649 ZXDC TRMT1 RO60 ZUP1 TRMT44 DHFR2 ZC3H15 ZDHHC18 TNRC6C ZNF586 INTS6L NIP7 NONO TRIM55 RNASEH1 RPL6 ZNF334 PARK7 FAU UPF3B RPF1 PABPC1L ZRANB3 APTX ZDHHC6 ZNF579 DDX39B ZMAT2 ZBTB9 OASL ZNF576 ZNF738 APOBEC2 ZZZ3 PTBP2 PABPC1 DDX1 LRPPRC ZNF280A ZNF827 NSRP1 EXOSC7 ZNF106 RPL9 THUMPD3 RBFOX1 ZNF292 EIF4G1 ZC3HC1 ZNF81 RNF14 TSHZ2 PTCD2 DGCR8 HNRNPK TRIT1 CTIF EIF4EBP1 MRPS5 DDX21 DDX52 ZNF425 ZBTB14 DAZAP1 NOL12 NOP56 ZC3H4 MTERF2 ZNF135 APOBEC3C ZNF18 TRMT1L DDX42 ZFP36L1 TRUB1 FARS2 ZBTB17 ZNF528 EIF4EBP2 ZNF414 BOLL ZNF283 NSUN3 ZNF705A TNRC6A NSUN6 RPL27A TRIM33 ZFP82 ZNF660 ZNF277 PCBP4 RNF180 RNF31 CDC5L ZNF398 SBDS ZDHHC12 ZNF681 KRABD4 ZFP90 MEX3C ZNF655 SRSF5 ZFAND5 DDX50 MBNL1 G3BP1 ZNF512 ZFYVE26 EDC3 ZFYVE16 NOP2 ZNF34 RBM39 ZNF227 ZNF324 ZNF2 ZNF766 ZSWIM2 ZNF48 RNF5 EIF2AK3 MATR3 ZNF669 TST YARS1 RBMS1 ZNF333 TYMS ZC3H13 ZDHHC9 ZNF385A TRIM36 ZNF527 TRIM72 DZIP3 ZNF710 ZEB1 ZNF561 ZNF638 UHMK1 ZCCHC9 ZNF324B ZNF556 RPUSD4 ZFYVE19 ZSCAN32 ZNF23 CSTF2T ARHGEF28 ZNF526 ZNFX1 TRMT2A ZNF320 ZNF776 SAMHD1 ZNF285 ZNF25 ZNF573 ZNF114 RAD51AP1 ZNF711 LARP1B ZSCAN18 RNF19A PUS1 MRM1 ZSCAN21 MBNL3 SOX2 ZNF559 RPL4 RPL12 IFIT5 RBMS2 TRIM50 ZNF563 RNF128 ZDHHC19 ZNF222 RPL10A ZNF503 RSL1D1 ZC4H2 UPF2 RNASE1 ZNF93 ZC3HAV1 RPL23A JAKMIP1 KHDC1 RNF26 TUT1 ZNF331 QKI LSM3 RNF43 GLIS1 RPS7 EWSR1 XPO1 ZNF684 ZNF257 ZNF443 THUMPD1 RRM2 ZNF768 RALYL SUGP1 FARSA ZSCAN30 ZKSCAN3 ZNF280D ZCCHC7 THOC1 ZFYVE27 HEXIM1 EIF3D RPS10 RPL3L RPRD1A ZC3H12D ZFYVE28 RBM48 DDX5 RNF126 DDX55 TRIM14 ZMIZ2 TRIM46 ZSCAN1 RPL19 TRIM24 ZFP1 ZNF668 NOL4 RPL7 ZNF418 ZNF451 SLFN11 ZC3H7A ZNF839 EIF6 RRBP1 RPL24 RNF207 STRBP MSI1 NSUN5 PNPT1 TRIM22 ZNF92 RBMX SF3B2 ZNF778 KHSRP ZSCAN26 AGO3 ZXDB DHX15 RPL21 TARDBP ZNF549 LSM14B ZNF506 CDK9 ZNF543 ZNF623 TDRKH TLR7 RPL31 SRSF3 ESRP1 ZZEF1 NOL8 NUDT16L1 DDX60 TRIM45 ZFAT ZNF226 ELAVL1 RPS25 IKZF5 ZNF613 FIZ1 UPF3A TRIM41 RNF121 CELF4 AGO1 ZNF263 ZBTB26 CSDC2 ZNF600 PPIL4 ZNF578 SYNJ2 NOL9 ANG ENDOU RBM7 ZNF555 EIF5B ZNF830 RNF20 RNF13 THOC5 ZMYND12 DDX41 ZNF384 ETF1 SRP54 TRIM3 SRRM2 RNF138 RPS6KA6 DDX56 ZC3H10 NOAZFP HNRNPU PSMA6 PIWIL2 ZDHHC13 ZNF511 ILF2 DDX11 TRIM68 ZNF560 MRPL20 RTL3 RNF11 KARS1 ZBTB41 PUS3 ZDHHC23 SAFB ZNF395 ESRP2 DHX9 ZCCHC12 RNF149 PPIE ZBTB8A ZSCAN22 TDRD5 MYEF2 RBM28 ACO1 ZBTB40 MEX3B PHAX ZNF326 ZNF682 ZKSCAN4 HNRNPUL1 RNF4 ZNF648 SUPT6H ZNF879 DDX3Y ZNF253 ADAD1 EIF2B3 ZNF444 HNRNPA1 DHX35 ZKSCAN5 ZNF83 ZNF558 GATAD2A ZFP41 RNASEH2B RCHY1 SCAF8 ZKSCAN1 RPS28 THOC6 ZFAND1 ZCCHC8 RNF152 ZNF610 PIWIL4 SF3A3 ZNF626 RPS14 ZNF154 APOBEC3B ZNF786 HNRNPA1L2 MRM3 DHX58 HNRNPH3 EIF2AK2 TRNAU1AP RPS6KA1 ZNF493 DDX49 ZNF501 LSM6 ZNF730 ZNF71 ZNF426 RPUSD2 EIF4ENIF1 TRIM4 PUS7L LIN28A ZNF707 ZNF415 ZNF8 ZNF70 YTHDC1 BAZ2A SON MOV10L1 RNF212 RNF217 ZNF764 RPS23 ZMYM5 SUGP2 GLIS2 ZNF783 DDX18 ZCCHC24 ZNF692 RPS8 ZNF844 ZFAND4 ZSCAN5A ZNF281 ZNF250 TRMT10A RPUSD3 ZNF488 TRIM6 ZBED5 ZCCHC2 RPL28 ZNF358 ZNF260 ZNHIT6 ZSCAN25 CTCF TDRD10 ZSWIM4 RPS3 ZNF875 ZFP42 ZNF200 HNRNPAB ZNF410 ADAD2 CASZ1 ZSCAN10 TRIM9 ZBTB44 ZNF607 ZNF841 DARS2 UPF1 CDKN2AIP SARS2 CELF2 ZNF74 EIF2B5 TRIM5 ZFP62 ZNF554 ZNF17 PINX1 TRIM62 JAZF1 ADAT1 ZNF675 ZNF347 RNPC3 ZFAND2B PUS10 DICER1 SNU13 ZNF813 DUS2 EIF5A2 ZNF534 IKZF4 ZNF483 IGF2BP1 HNRNPC TLR8 ZNF354B RNF133 ZC2HC1C ZNF181 ZNF396 POLDIP3 RAVER2 ZNF219 SLBP PCBP3 RPL11 MRPL44 RNF150 ZNF184 ZNF346 RPS4X ZNF671 ZNF582 ZNF777 ZNF408 TRIM13 RNF114 TUT4 RPS19BP1 FLYWCH1 DDX6 ZNF485 MTERF3 ZDHHC15 RBM24 EIF2AK4 RNF139 CRNKL1 ZNF32 TNRC18 RNF182 ZNF441 WRAP53 NSUN2 FYTTD1 EIF3H ZNF140 ZXDA EIF3F IMPDH1 ZCCHC17 ZNF521 ZMYM1 ZMYND8 ZNF689 ZNF75D ZFP2 TRAFD1 TRIM34 ZMYND10 YARS2 SF3B5 RNF213 PAIP2 EIF2S2 RNF2 RBM11 PAIP2B OAS3 PAPOLA ZBTB37 ZMAT1 KDM2B ZNF572 TRMT61A ZNF790 DDX25 DIS3L ZNF233 ZBTB46 NSUN7 DHX38 IMP3 ZNF449 ZNF621 ZNF484 CAPRIN1 PPARGC1B ZFYVE1 PRKCSH ZNF843 ZNF804A ZNF341 ZNF112 NAA38 SRP19 ZNF789 ZNF491 GRSF1 RPL30 PSTK NHP2 ZHX3
